Paper: PMC10756258
Gene lists read by software from the paper's tables and supplementary files (Rummagene). Names were converted to human gene symbols, whatever the organism studied; row order is not kept.

Column: pnas.2304900120.sd02.pdf-0-protein
Genes (13): ACACA, CRTC2, CRY1, EP300, HDAC5, HNF4A, KLC2, PAK2, RAF1, RPTOR, TP53, TSC2, ULK1
